Paper: PMC10308004
Gene lists read by software from the paper's tables and supplementary files (Rummagene). Names were converted to human gene symbols, whatever the organism studied; row order is not kept.

Column: mmc1.docx-1-Ensembl_ID; mmc1.docx-1-Gene_name
Caption: 7.1-14.5 years; P < 0.001. The phenotypic characteristics of the cases are presented in **Supplemental Table 1**  Supplemental Data
Genes (32): AHSP, ALAS2, ANKRD9, ARG1, CA1, CD177, CEACAM8, DAAM2, FAM20A, GYPB, HBD, HBG2, HP, IFI27, IFIT1B, ITLN1, KLC3, KLF1, KLHDC8A, KRT1, MCEMP1, MMP8, NKX3-1, OLFM4, ORM1, RAP1GAP, S100A12, SLC6A9, SPTA1, TSPO2, VSIG4, ZDHHC19
